Gene lists read by software from the paper's tables and supplementary files (Rummagene). Names were converted to human gene symbols, whatever the organism studied; row order is not kept.

Genes (25): HOXA1, HOXA10, HOXA11, HOXA13, HOXA3, HOXA4, HOXA5, HOXA6, HOXA7, HOXA9, HOXB13, HOXB4, HOXB5, HOXB7, HOXB8, HOXC10, HOXC13, HOXC6, HOXC8, HOXC9, HOXD10, HOXD13, HOXD3, HOXD8, HOXD9
Column: fonc-11-770428.nxml--HOX_protein
Caption: to be determined. Therapeutic values of HOX factors in human cancer are seen in **Table 2**  Therapeutic values of HOX factors in human cancerHOXA1HOXA3HOXA4HOXA5HOXA7HOXA9HOXA10HOXA11HOXA13HOXB3HOXB4HOXB5HOXB7HOXB8HOXB9HOXB13HOXC8HOXC9HOXC10HOXD3HOXD10

Genes (21): HOXA1, HOXA10, HOXA11, HOXA13, HOXA3, HOXA4, HOXA5, HOXA7, HOXA9, HOXB13, HOXB3, HOXB4, HOXB5, HOXB7, HOXB8, HOXB9, HOXC10, HOXC8, HOXC9, HOXD10, HOXD3
Column: fonc-11-770428.nxml--Gene

Paper: PMC8551923
